Source: Rummagene, which extracts columns of genes from supplementary tables. Genes are given as human symbols even where the study used another organism, and not in the table's order.

Genes (10): F11 F5 F9 F3 F8 F12 F7 F10 F2 ATP5PF
Column: 12866_2025_Article_3912.nxml-Table_3-Extracts

Paper: PMC12001559
